Source: Rummagene, which extracts columns of genes from supplementary tables. Genes are given as human symbols even where the study used another organism, and not in the table's order.

Genes (176): SMCHD1, MEOX1, MPPE1, CPNE2, TIGIT, IFIH1, NAPA, APOL6, PNPT1, RIPK2, ZNF684, N4BP1, RNASE6, EXOSC9, MOB3C, IDO1, MAGT1, USP25, EPB41L3, P2RY2, SEC24D, SCARB2, PBX1, SP140L, ZNF320, CXCL8, TRIM22, NEXN, TMEM181, PCMTD1, RNF213, CLC, USP18, PRSS33, GPR155, ETV7, IFI35, NECAP1, KRT23, IL5RA, GCH1, CYSLTR2, NEB, LPCAT2, FRMD3, LAP3, ATF3, CMBL, CEACAM1, SHFL, GBP1, SLC46A2, PDCD4, NCOA7, PTGDR2, CCDC146, MICB, SMAD4, NT5C3A, RNF144B, CTSL, P2RY14, BLTP1, TRIM13, FYB1, TRIM5, RPH3A, ELAPOR1, TANK, TMEM268, PARP12, GBP4, FAM241A, METTL9, CALHM6, ANKRD22, ADPRH, ARSB, DUSP5, ADCY9, CCNA2, ZC3HAV1, GBP5, DNAJA4, DDX60L, MUC20, KYNU, WARS1, SRGAP2C, RBP7, ZFYVE26, STX17, IGF2BP3, MT1X, GSDMB, ZBP1, SAMD4A, SFRP2, CD59, CASP5, TMEM176A, YOD1, PADI4, UTS2, FCRL5, TMEM123, C3AR1, CD40LG, LGALSL, PCGF5, PPM1K, NRDC, TCF7L2, HRH4, TNFSF4, MAT2B, TAP2, ISG20, ARL5B, FMR1, KDM1B, GPNMB, TCL1A, MOV10, ADAMTSL4, TCN1, AFF1, DBF4B, TFPI, ZNF107, CDA, WIPI1, TMEM176B, SRBD1, COL9A2, AIM2, SLFN12, LACTB, CD274, SCLT1, STYK1, CA2, TRIM6, WDFY1, PF4, STX11, MPZL3, C1QTNF7, ABCG1, TENT2, CDKN1C, MMP9, CXCL10, RIF1, GALM, BATF2, SCARF1, SNX20, SRGAP2, DHX58, SERPING1, PABIR3, RTP4, STOM, DUSP8, PHACTR1, MS4A3, ATP8B4, STAT2, RIOK3, ABTB2, FBXO6, PFKFB2, EPAS1, BLVRA, LAMP3
Column: pone.0026905.s004.xls-Age_Associated_Genes-Symbol
Caption: as the corresponding functional annotation enriched terms obtained via DAVID were provided in the **Table S3**  The overview of variable-associated-gene lists and enriched functional annotation terms. (XLS)  Click here for additional data file

Genes (90): DBI, CAMP, H2AC18, CEACAM8, PRKX, CAMK2G, DDX3X, TRAT1, CACNA1I, USP9Y, UQCR11, ANKH, CALHM6, TTC9, PTPRN2, ORM1, UQCRQ, FXYD6, PFDN5, KDM5D, ZNF275, TRD, MPO, TCF7, LTF, ATP5PF, MAL, DDX3Y, UTY, MS4A7, DPEP3, BLOC1S1, CAND2, NOG, IL6ST, HBM, GCNT4, MFN2, PRAG1, ALPL, KDM5C, IGF1R, BTNL3, OXNAD1, PUDP, CAMK4, MMP8, ZNF483, PSMA2, DEFA4, DRC8, DGKA, SIDT2, FHL3, GRAMD1A, CD24, RPS4Y1, ARSD, BPI, DYNC2I1, GCSAM, CA5B, LCN2, TXLNG, CD6, TARP, PSPH, CCR7, TMEM187, ZFY, EIF1AY, DSC2, OLFM4, CLEC4D, UBASH3A, CTSG, SERPINE2, EPPK1, CKS2, UTS2, LMO7, LEF1, CEACAM6, AXIN2, EEIG1, CORO1C, FGL2, TIAM1, ABLIM1, ZFX
Column: pone.0026905.s004.xls-Gender_Associated_Genes-Symbol

Genes (110): PRXL2A, KIR2DS3, PTPRN2, TTC9, OLFM4, CD8B, ASCL2, ZNF80, GFOD1, INPP4B, GCNT4, TTC38, SH2D1B, IL33R, PSPH, CMKLR1, PRF1, PDZD4, DDX3Y, FRMD3, GBP5, UTS2, DEFA4, ZFY, LTF, ZFX, VAMP5, BPI, KDM5D, PUDP, USP9Y, USP18, CD5, AIM2, SIDT2, ZNF684, EIF1AY, TNFRSF10A, EPSTI1, ETV7, KIR2DL5A, PLA2G7, VIT, GZMB, CDKN1C, GBP4, SYMPK, SLC7A6, IGFBP7, CD38, ORM1, RTKN2, ABAT, KIR2DS5, GBP1, CD164, MPO, KLRF1, CEACAM6, IL24, ABTB2, DDX3X, YAE1, UBASH3A, ACCS, DSC2, MPPE1, CPNE2, B3GNT7, CTSG, NT5E, TRIM38, UBE3A, LGR6, KCNA3, SPON2, KIR2DS1, KIR2DL2, CA5B, DYNLT1, CENPW, NDRG2, B3GAT1, NINL, KDM5C, RPS4Y1, KIR2DL1, CAMP, ALPL, CD177, CEACAM8, TRAT1, H2AC18, KIR2DL3, HAVCR2, ZNF275, KIR3DL3, DDX60L, SLC26A11, IL7R, SIRPG, MTHFD2, UTY, ZBP1, LCN2, KIR3DL1, TIAM1, PELI3, FHL3, ZNF483
Column: pone.0026905.s004.xls-BMI_Associated_Genes-Symbol

Genes (285): LRATD2, NDUFS8, C4BPA, LCN2, BABAM1, TFIP11, BASP1, RANBP10, THBD, ADGRE2, GYPC, HIPK3, KDM5D, ARHGEF12, PROK2, GYPB, THBS1, EPB41, POLL, ACOX1, PYGB, YBX3, OSBP2, GSTM3, KATNAL2, DGCR8, SIDT2, AKR1E2, EMC3, GPR146, RBM38, PVALB, EIF2AK1, SLC6A6, TAGLN, SHISA4, KLRC3, TESC, RAD23A, TRPM6, MCOLN1, PIM3, SOCS6, HYAL3, ADI1, FGFR1OP2, NSMAF, HTATIP2, TBC1D20, TLR5, ODAD4, KIAA0319, PROS1, LY96, CREB5, CFAP70, SIAH2, TDRP, SLPI, BNIP3L, ESPN, MIF, GATA1, NQO2, DCAF6, SLITRK4, SLC6A8, TACSTD2, UBXN6, BAG1, TXK, OCEL1, BEX3, RFX2, ACSL1, SPTB, XCL1, BCL6, LRRC4, SLC25A12, MFAP3L, HDGF, AQP9, SOCS3, FKBP8, SRRD, RNF10, SLA2, PDZK1IP1, ZER1, S100A8, ADGRE3, RUBCNL, DDX3Y, CDK5RAP2, MAF1, MYLK, H3C11, DOK4, FUNDC2, GSN, DMTN, CYP27A1, VWCE, IL1R2, VTI1B, R3HDM4, TP53INP2, TNS1, KLF1, OAS1, JAZF1, TGM2, MYCT1, FIS1, KRT23, DEFA4, F2R, DPM2, CAPN5, ANKRD26, MLC1, KREMEN1, OAZ1, S100A12, BACE2, MPO, GUCD1, SH2D2A, FBXO9, IFI27, UTY, GMPR, PCGF5, PF4, CLEC5A, DHRS13, DNAJB2, FMN1, CNOT9, MLLT11, TSPAN5, HBZ, KLRF1, NFIX, IL33R, ALPL, INPP5A, BTN3A2, SH3BGRL2, PRR5, SPON2, SNAI3, TENT5C, TARP, MYL4, TFDP1, TBC1D22B, COG1, RBPMS2, CTSW, PPBP, ELOF1, PRDX6, MMD, NINJ2, SERPINB6, CEP78, KDM6B, RPS4Y1, PIP4K2A, SYTL4, KIR2DL1, ITLN1, GPR157, CXCL1, TREM1, PTTG1IP, FCAR, CAVIN2, EPHB2, ETS2, CAMK2G, ZWINT, FCHO2, STRADB, RUNDC3A, DCAF12, VNN1, LSMEM1, TMEM158, ZFY, BSCL2, PNPLA2, GFI1B, ODC1, MBNL3, MAP2K3, ERO1A, FKBP1B, PPFIA4, ADIPOR1, HSPA4, SLC2A3, PGRMC1, SLC4A1, SHARPIN, ASCC2, SPX, BEX4, HOXA2, LYL1, FLACC1, HAVCR2, SELENBP1, YOD1, USP9Y, AIMP2, DPH6, FBXO7, SLC1A5, SNCA, RGS10, PF4V1, GATAD2A, CLU, SULT1B1, EIF1AY, PYGL, BCL2L1, MIMS2, GCOM1, PSMF1, TUBB1, DSC1, OR2W3, YBX1, ST6GALNAC4, HAGH, MKRN1, KEL, WDR45, NIBAN1, ACRBP, BLVRB, GSTT1, IGF2BP2, ENPP4, STEAP4, PAQR6, HBQ1, PNN, S100A9, GNRH1, NTAN1, SLC25A39, DGAT2, HEBP1, NLRP2, RAB11B, BSG, SMOX, CDC34, DDX3X, GUK1, QPCT, POLR1D, FHL3, BCL3, ZFX, SLC25A37, AKR1C3, AGO2, NPRL3, ALKBH5, NT5M, AKAP19, ZNF683, ECSIT, TAL1, ABHD12B, NKG7, IL4R, TGFA, DSC2
Column: pone.0026905.s004.xls-RBC_Associated_Genes-Unnamed_1

Genes (1768): ZCCHC2, BCL2L1, IMMP1L, SLC26A8, OPTN, DIP2B, ANKRD36B, ITGA2B, MPO, TSPAN18, SNX32, TFIP11, PROSER1, SERBP1, CFAP97, TRAF4, CFAP58, DMAC1, TRIM35, MAGI3, KCNJ15, WNK1, SGSH, TTC23, TREML1, GFM1, PODN, NUDCD2, MIF, SLC31A1, MAP4K1, RRS1, PLEKHB1, RCL1, LAMP2, CBLB, GPD1L, CCL28, TRIM6, EIF1AX, TREM1, MEF2C, TCAIM, B4GALT5, EIF4G3, TUBB3, LYPD6, CDC14B, PARD3B, ZNF497, SRSF6, SEC24A, SFPQ, MUC3A, SH3BGRL3, GYPA, GET1, HERC2, KRTAP4-6, IL24, SIDT2, TMEM243, PDE4DIP, MYOF, IGF2BP2, PIGO, BMAL2, CLDN23, PDLIM1, DZIP1L, FKBP11, NXPH2, PCM1, ZNF827, CAMP, CTSA, SUN1, EPB42, CCND3, SEPSECS, TIMM50, EVA1C, PPDPF, DNAJC4, MCM8, RPS5, DDX11, CD84, MRPS21, APRT, PRDM14, TBXA2R, NABP1, PIP4K2A, PEBP1, ZNF514, SLC4A1, TP53, DCAF17, SYN1, LGALS14, ADORA2B, NT5M, NAP1L1, CEP41, NFIX, ITPR1, RPLP1, PON2, CCL2, BLMH, RALGDS, EIF3G, B4GALT3, TMEM200B, TPP1, NAA25, RASA3, PFKFB4, SRRM4, STUB1, PITPNC1, FAM162A, THRA, ABHD14B, SSRP1, TTC39C, SERTAD4, PRMT1, FRMD4A, ZBTB25, TPM2, PDK4, S100B, ISG20, IKBKB, H3C11, DDX3Y, RPP30, BRINP2, GBP1, REV1, MTURN, TTC7B, SPON2, RANBP10, OR10H3, UBL7, OR2W3, RPUSD4, FOXM1, S100A8, ABLIM3, CGAS, FUNDC2, ERMARD, FOSB, LANCL1, PRORP, ASAH1, ACRBP, CCL8, PRTG, CHAF1A, PKN2, BBLN, TSHZ2, PKM, LCA5, FKBP8, STATH, NRAP, OLA1, EIF5B, KLRG2, CLPX, PDE4B, L1TD1, INTS15, CAPN5, STARD9, GAB1, LDHB, NOA1, UQCC1, LEAP2, THEM4, NKD1, KLHL22, CEP120, FXYD5, PRDX6, PHYH, XPA, SNX7, MYG1, MTARC2, NIPSNAP1, CD40LG, YLPM1, SH3YL1, BEND2, DNAJB2, CNPPD1, ENDOD1, IGLON5, CD200R1, ENO2, LILRA2, CCDC170, CLASP2, LRBA, CENPT, BCL3, GNS, ATG3, KCTD7, NUP107, SLC25A38, CLIC5, SSMEM1, MTRFR, LDLRAP1, FARS2, DOCK4, FGF13, RUNX2, DCN, CCDC50, TLR8, DUSP16, H2AC11, GRAP2, RNFT2, G3BP1, EPPK1, EIF5A, SMDT1, ACTR3B, TRAP1, APOL6, ALPL, MECP2, CASP4, SLC18A1, TGM2, XPO5, SPATS2L, GUCY1B1, RIN2, HYCC2, PILRA, RHOF, EIF4B, PTPN7, ATF7IP, IL1B, SPEF2, PBOV1, TPP2, NET1, FASTKD4, BEX4, PIGM, GYPC, NAA30, H1-3, ODF2L, CAAP1, MAP1LC3C, NBN, DDX18, HNRNPA1, CXXC1, SKAP2, SLC1A5, SPOUT1, BAG1, BTN3A3, CP, TCF7, FAM76B, SAMM50, TRIM73, TEX38, NFIL3, SELENBP1, MAPK4, SRSF11, TNFRSF25, UBE2O, ZNF256, SERPINE1, SORD, TMCC2, PROS1, GPX1, ZBED2, CYC1, KIAA0040, NFIB, SLC15A4, TMEM140, URI1, ITM2A, MCM3AP, SLC6A8, KCTD9, SYMPK, RRN3, KEL, IL21R, INO80C, NUP210, BSG, RAB11B, ATP5IF1, RBPMS2, SEMA4D, ODAD4, HAVCR1, APOL1, RPS2, TDP1, LTF, U2SURP, FBXL4, DDR2, LCN2, ENOPH1, GPRASP3, PAPSS2, RUNX1, SLC38A1, MEGF9, TNFRSF10C, BAG6, JAK2, ZNF639, DNAJA1, PAG1, API5, MRPL43, IL25, TAF4B, FARSA, GMPR, KCNA3, LRRC8B, EML6, TESC, TEK, UCP2, VIPR1, NEMP1, CYSTM1, PHOSPHO1, TNFRSF13B, USP11, ANK1, TBC1D4, CIRSR, PDK2, CD28, YPEL2, ZZZ3, SF3B2, EHD3, FAM20B, PLSCR3, FBXO9, CASP2, SLC7A6, ATP6V0C, ST6GALNAC4, PPP2R1B, CARS2, TOX3, LBH, POGLUT1, CCNC, SCRN2, PCNT, FOXO4, ANO5, MSI2, ARHGEF9, TLE5, OSBP2, SFXN1, CDH2, DOCK5, SERTAD3, HBZ, IQCF3, AGAP4, MLF1, PIM1, CLNS1A, MGAT4A, H1-4, PACRGL, COG1, SLC22A3, CMTR2, TOMM22, MYL9, SCAI, ZNF862, ALDH5A1, PPIA, PPIL2, RBM17, SHISAL2A, KLF12, PCMTD2, REV3L, SHISA4, CAMK1G, MTUS1, FRAS1, TRRAP, GOLT1B, TAMM41, ZNF101, CCDC32, SEC16B, WDR83OS, FIS1, ACP1, CHMP5, SHARPIN, TTC39B, POLR1E, TLR4, RMP64, NBPF3, MYRFL, AIMP2, CYBB, MKRN1, CSRP3, DEF6, BID, HPS6, TUBB4B, TRAF3IP3, FAXDC2, SPON1, RRP1B, ANKLE2, ASNS, ARSD, RPS23, AAAS, RASA4, MAP3K7CL, MPP1, CLEC2B, IP6K2, HNRNPUL1, RNF24, ORMDL1, OR52A1, SMR3B, TUBB1, SIT1, USP25, ALOX12, CSRNP1, PPOX, CAPRIN2, CYP27A1, MLKL, MXD1, NAV2, MFHAS1, TLR2, UBE2L3, C12orf57, CTLA4, NOP53, REG3G, TMEM158, PSMD9, R3HCC1, SLC16A1, G6PC2, CCR7, MRAP, DAB2, CD96, GARIN3, UTS2, MPHOSPH9, TMEM107, XK, BEX3, AARS2, IGSF6, TOR1A, CHD6, SIRPG, CRYGS, TBC1D31, ZFYVE19, SCN3A, POLR1D, TLCD5, MAPRE2, TLK1, HSF2, NUB1, PCED1B, BMX, ESAM, GUCD1, MLN, EPHA1, SLC35D2, DNM2, PDCD1LG2, RAB2B, MAL, F11R, TTC3, BIRC3, LARP1, HMBS, EIF2AK3, SERTAD1, WDR45, ST6GAL1, ARID1B, ANKRD30B, HSPA6, XPO7, RHOH, GBP2, POU4F2, MRPL32, MZT2A, SDC2, RALB, ZNF792, UXS1, NRP1, CDR2, LCA5L, RRM2, CCND2, SPPL2B, DDX3X, EXOSC6, AK1, SEPTIN4, BEND7, MAST4, CILP2, JMY, CCL13, USP9Y, RPS4Y1, SEC31B, PIGL, SLC71A2, GRPEL2, HSD17B8, NRN1, ITGB5, ISL1, USP31, VPS9D1, NR3C2, HAGH, TXNDC5, TSLIG3B, DAPK1, TSPAN32, OR8G1, FHDC1, EIF3B, AHCY, C6orf120, CASP6, INA, LONP1, HOXD9, EPHX1, SLC35F1, PASK, MLLT11, ALKBH7, RNF19B, ATP8A1, ZNF653, ZNF747, PATZ1, AQP10, CYP26A1, TENT5A, RNF123, EBAG9, GPALPP1, SOCS2, TRPV1, CNKSR2, PYGB, SLC25A39, MVB12B, AQP3, RNF182, CD274, USP15, CMTM5, LSS, FBLN5, TIFA, LEPROTL1, CA5B, CCDC9B, TNFRSF9, SLC22A8, NOP58, STK3, PCNX2, MLIP, TSHZ1, RHOJ, MAGEA3, GCH1, GP6, PMM2, CLDN18, PARP9, CEACAM6, FLT3LG, NBPF4, ABCB10, TMEM267, PKIG, MGLL, TRIM25, KLF1, CXXC5, GGT7, MCF2, VPREB3, KIAA1191, STT3B, ANAPC16, BCL2A1, TNS1, GNPNAT1, LIPA, TDRP, CLEC2D, SCARF1, LARP4, ZNF395, ABLIM1, IL17RD, ELP1, ZBTB14, PPBP, CSGALNACT1, USP36, SRSF8, GK3, EPHX2, TMEM63A, ALAS2, MXI1, VSIG1, ZAP70, RALGAPA1, GIMAP5, HBD, VNN1, CYB5A, POMZP3, LMO7, WDR54, MST1, NADK, HELZ, LCMT2, INPP4B, ZSCAN26, GPR84, DEMA1, ADM, UTY, IRF5, MAZ, KREMEN1, PPP1R2, CDC25B, SEMA4C, ITGA6, DKC1, TARP, NUTF2, PRKCA, MAPK14, CIRBP, INSR, ZBTB40, CNGA1, TRPC1, CHIC1, XYLT2, PA2G4, CLEC7A, HERC1, IFIH1, IL13RA1, POLR1B, KDM5D, TFDP1, SYTL1, NPIPB3, RET, PEX3, TRAT1, HECW1, LMLN, LRRC37A2, ZNF544, POLB, F13A1, APOD, BCL6, CDHR5, KLF2, LARP1B, LPIN1, PLCG1, GPANK1, TUBGCP6, SRRD, IL1R2, TSPAN5, G0S2, LAT2, RAPGEF6, SIRPB1, RGCC, TRIB2, RAB4A, ZCCHC14, FAM117B, GTF2B, DUSP2, IL18BP, R3HDM4, PLEKHA1, SLC9B2, TTC6, TRIM58, MRC2, TRAK2, JAZF1, GPR183, MBNL3, PRRG4, PLPP5, ZNF506, RPL13, SHPRH, XPO4, S100A12, PLD6, ITK, NUCKS1, PPP1R3E, JAM3, RPL15, CDKN2D, NT5DC4, IFNGR2, SERPINA1, CAVIN2, ITLN1, CD27, COQ4, TDRD7, IMPDH2, ZFX, VEGFB, USP13, AGRN, WDR43, CEACAM1, PSTPIP1, DPH6, TMEM86B, ZNF789, FBLL1, PLSCR2, SAC3D1, EPDR1, PITHD1, URB1, XYLB, ELOF1, USP21, ZMYM2, CTSG, TRMT13, SLAMF1, LEF1, ZNF267, ELP5, DMD, TMEM185B, ARHGEF12, NRGN, FAM117A, NTAN1, ERAL1, FCMR, NRCAM, ZNF284, ZNF354C, WARS1, LAPTM4B, PER3, TMEM41B, TMEM204, ICMT, N4BP1, ATP2A3, VWCE, ZNF280D, SLC22A4, NDUFB3, YBX3, ITPRIP, CBR4, RHOBTB1, ACSL6, CLEC4E, EEF1A1, CCR6, PRDX2, DAOA, EPB41, RERE, FLACC1, S1PR3, RPA1, PF4, PTGS2, ZBTB35, COQ8A, BRD3OS, MYL5, CRYBG2, TEX47, CXCR5, MPL, PIH1D1, TXNDC15, RBM4, PBXIP1, MAP1A, SLC6A6, NMRK1, LRATD2, ECHDC2, RAB24, TNRC6A, DCAF1, TEF, DALRD3, AIP, ACAP1, PATL1, RPL29, TCF3, IL1RAPL2, PRRC2C, GPI, PTPRS, RAB30, UBE2H, PI4K2B, CD3E, SIPA1L1, PPM1F, ATP8B2, CORT, FURIN, PLXNA2, ASPRV1, SPX, MYADM, MTR, ZNF548, KDM5C, NPRL3, SLC12A1, KRT1, FBXO32, ASXL1, UTP18, NOVA2, ESPN, ELP2, RPRD2, NTM, LILRA3, ANAPC1, C11orf58, TMOD1, TNFSF13B, H2AZ2, PHF10, MMS19, ADNP, MYOM2, KLF9, MED28, CCDC14, GCNT4, ABCC4, SIPA1L2, MAF1, SPG7, GALNT1, MDN1, ARHGAP24, CDC14A, UBTF, TDRD9, CHM, IFT56, CUL4A, RASGRF2, COMMD4, ZCCHC7, G2E3, TESPA1, SNCA, NELL2, ZNF573, MREG, WT1, DIS3L2, ADA, SCFD2, PORCN, HTR1F, TMEM67, ANP32E, DHX30, MOCS2, SNX10, GOSR2, LYRM7, ZNF337, TBC1D22B, PDZK1IP1, ALG13, NAMPT, TRANK1, DCAF12, TNFSF10, KIF5C, RPIA, ETFB, KLHL34, NAA16, TAP1, RFTN1, SLC25A51, UBXN6, PREPL, ULK2, SPOCK2, UBE2Q2, BATF2, GOLPH3L, TSR3, KRT77, BABAM1, MRPS18B, TSC2, POLR1C, PDXDC1, ATP2C1, PFKM, TUSC3, GYPB, FAS, MYO5A, POLL, TMED3, TLR1, NEIL2, TPGS2, TMEM39B, ANKRD39, PGLYRP4, LILRB3, PPIF, BIVM, NCAPH2, BRIX1, PRKCQ, EIF2AK1, EMC1, SNRPA1, LY6G5C, CD6, HSD17B11, SAMD4A, PRUNE1, GNB5, SPICE1, HEATR1, HPGDS, TMEM174, STARD13, RBM6, YTHDC2, NLRC3, FCSK, SPIRE2, TRIM21, CHMP7, MMP28, POU3F2, GBP6, DNPH1, WDR44, FCGR2B, STON2, RAD23A, PUS7, RBM19, TIMM13, ABCA1, DBN1, SAV1, DNAAF10, LMNB1, ZNF764, CATSPERB, IFFO2, TRA, IL17RA, KIF2A, TSLIG3C, SLC30A1, MTFR1, AASDH, STAT1, TRIM10, ST8SIA4, PRRC2B, MCUR1, SLC38A5, EMC3, PLIN5, SLC14A1, CNOT6, H3C2, HSPA4, SLA2, SNED1, NFAM1, HEMK1, MTPAP, PLPP1, IPO7, HLA-DRB4, AXIN2, CD5, CRLS1, BCL2, TFEC, MDFIC, RICTOR, DUSP28, GADL1, LMF1, GFI1B, BRD8, PRIM1, MDC1, GRK5, SMCO4, PIM3, ZNF467, TMEM132D, MCOLN1, ROBO3, UQCRB, VCF1, YPEL1, SLC35F2, DUSP6, DUS1L, RACGAP1, MAN1A2, ZNF438, FOXK1, ECSIT, LAP3, MZT2B, ID2, GOPC, PRXL2B, LIMS1, CSE1L, CDK8, COBLL1, PSMD11, RCAN3, PIAS2, EGLN1, CD5L, ARHGAP6, MCM7, RHOC, SYNC, KALRN, PNN, ACAD8, QPCT, PNMA1, SLC5A6, MGAT4B, CDK2AP1, HNRNPH1, MPRIP, U2AF1L4, SORBS2, CTSW, PYCR2, MED24, BBS2, P2RY10, MBNL2, ANAPC5, C10orf90, WDFY3, IGFL1, ESYT2, DPPA4, ASB1, SLC25A37, PRKD2, MIGA1, MAN1C1, RMDN1, NIPAL3, KLHL10, CSTPP1, DNAJC10, AKR1C3, RNF25, HSP90AB1, RRP8, CAB39L, NMT2, CNST, ADAM7, TSC22D1, SRPK1, FRMPD4, FLNB, SLAMF8, DNAAF11, SEC62, MCCC2, WDR73, EIF4E3, RBM47, PARD3, CALM1, DAAM2, DSC1, CHURC1, SUSD3, MTRF1, BPGM, SOX6, PINK1, LTBP2, DGKE, EPHA4, WDR13, GUK1, CFAP36, ABCA9, MAN2C1, PDE7A, SLC35G1, AGFG2, MPIG6B, ZNF439, P2RX5, ITPKB, DEFA4, CHD1L, SIDT1, ALPK1, GATA3, ZNF23, ANKRD36, SSBP3, TNIP1, EXOC6, ANKRD22, AKAP19, TLR7, FPR2, CPVL, ASAP2, DRC3, SLC48A1, LYL1, NME8, HACD3, VPS37A, FUBP1, CACNA1A, NCK2, DOCK6, ARFIP1, PPAT, SH3BGRL2, TMEM209, RAPGEF3, CPD, EZH2, GPX7, CEACAM21, NOB1, TUBB, LSR, GSPT1, DRAM1, KBTBD3, CHD3, C1orf198, SLC25A44, MINK1, DISC1, ALKBH2, ABCA5, LATS2, NOP56, TRIML1, SSX2IP, DNAJC9, LRIG1, DPM2, MAFB, PRKAR2B, KLK15, DCAF6, NDE1, LGALS3, PSMF1, DNAH14, PARVB, CARD16, CEACAM3, FLNA, BOLA2, GNA12, STX3, MYH3, ZWINT, DSC2, SVIP, GDA, PTGS1, SERPINA7, SLAIN1, SIAE, TULP4, ACSL1, DMTN, PAIP1, MSANTD3, SLC67A2, ITPRID2, CERS6, TIPE1, CBX3, RPS15, PTH2R, SLC25A32, CCDC127, AGPAT1, ARL17A, GPRASP1, KCNQ5, MAP2K3, KLRK1, ZBTB1, NOSIP, SIRAL2, NMRAL1, MGMT, SLC39A8, LIPC, SELENOW, CAMK4, PEX14, ESYT1, ELL2, FHL1, SNCAIP, GAS2L1, TPD52, NDUFAF6, NMI, C1orf116, ELOVL7, NATD1, GCNT2, XIAP, PLSCR1, HSF1, FHIT, REEP1, HUWE1, AXIN1, ZDHHC4, C4orf46, IL7R, THEMIS, GPATCH2, MYC, BSCL2, MLLT10, PIGU, EXOC3, FKBP1B, CPSF1, TMEM263, RORA, COL5A1, CAPNS1, KANSL1L, ALKBH5, KIAA1958, ELAVL3, TSPO2, ACAD11, DCTN1, AP4S1, PSMB3, CDC34, ASCC2, BAZ1A, FBRSL1, SLC9B1, IFT25, P4HTM, TMEM138, PDGFA, OR7D2, TC2N, LRP10, CXCR3, S100A7A, PFAS, AQP9, PGRMC1, CASP1, ANXA6, USE1, PARL, GLG1, HIPK3, ICAM1, F2R, LDLRAD4, TTLL4, HLTF, UNG, BCS1L, CAMK2G, NOG, CDK4, SMOX, GLRB, FCGR1A, UBASH3B, RAPGEF1, LIX1L, MCL1, ZNF444, RAB31, PLAAT1, EEF1D, PRB3, TASOR2, FAHD1, LRRC74A, MARCO, TNFRSF17, RBM26, AMIGO1, GANAB, STX11, DYRK2, ADGRG7, IFT38, TENT5C, LTA, BACH1, NEDD4L, CLEC4C, BACE2, FFAR2, RUFY1, HPS1, IL31RA, DCAF4L2, ZC3H14, DPP4, AP1G2, OAZ1, RNF180, KMT2A, KDSR, MYBPC1, AK5, RETREG1, CYTH4, BCL2L13, LRIG2, ADD2, GPR15, FZD5, TSR1, SYNGR1, CARHSP1, HYAL3, NME4, ATP9B, LCK, DELE1, AIM2, NUDT4, ENO1, SEH1L, MSTO1, TBX18, FDX1, NME7, ITGB3, RPL8, PID1, SRSF10, ARHGAP5, KLHL3, JCHAIN, CMPK1, ODC1, TMEM40, ABHD12B, DCAF4, EGR1, HMGN3, DGCR8, DHRS1, ZNF91, GATAD2A, NINJ2, SMAD6, STING1, RPL36, EEIG1, LILRA5, NQO2, DNM3, ENTPD1, NUP155, HMCES, IRF2BP2, SAE1, ZNF831, LRRC17, NAV3, HELLS, DGKA, VDAC3, STMN3, AKT3, TAL1, IGL, IGF1R, AGMAT, CA2, ORAI1, ZFY, TM9SF3, PABIR1, CARD6, RBM38, EEF2K, SLFNL1, GOLGA8B, QKI, FRMD4B, NDUFS8, TUBB2A, ADH1A, HMG20A, HHAT, CA1, ATP6V0E2, PRKX, TPM1, METTL26, IVD, SUV39H1, TSTD2, TARS3, HPCAL1, SAT1, CHSY1, UBB, DNM1L, GK, OXNAD1, HDGF, C10orf88, HDHD2, SPTAN1, SP110, CBR3, TLR5, FOXRED1, LRRK2, GRIN2A, VWA8, AOAH, WDR36, NKAPD1, PUDP, PCSK6, HYI, PIK3AP1, GATA1, RSU1, NPM1, LRRN3, RHBDF2, CTTN, ATF3, ELP3, BEX2, ERFE, WFS1, GNG11, LCLAT1, E2F2, PPP2R5B, ADIPOR1, NAT10, ASB13, DDHD2, TMEM97, AMT, HS3ST3B1, OR2H1, SLC31A2, STK38, FAHD2A, LRRC59, PNPLA2, NAA10, GNAZ, ATG9A, SLAMF6, CKAP2, DLAT, LAMP3, CTNS, RGS10, SLC1A4, TST, CASP5, GLRX5, OSGIN2, PTBP2, SLC12A2, CLEC12B, NR1D2, AQP2, RAB11FIP4, PIEZO1, TRAM1, ZNHIT6, PSMB1, COL28A1, ACP6, EIF1AY, PRKD3, CPNE5, DLG1, CREBRF, ZMYND11, TRAF1, PSPH, GGA2, ZNF460, IFIT2, FOXO1, ARL2BP, NT5E, RLIG1, GPR87, ADGRV1, MYL1, KCNQ3, ETS1, TNRC6C, ZNF141, GLDN, PLEK2, H1-6, BACH2, MIF4GD, NREP, ADAT2, TAPT1, ZCCHC18, KCNA5, ACAT1, BPI, NRBF2, MANEA, MYO3A, SPP1, DYSF, WASL, RAB27B, POLR3D, PLAAT3, SPTBN5, S1PR1, USP12, ZNF808, ANK3, TMEM64, AHSP, CHAC1, MAT2A, MRPS2, DDX60L, CENPK, H1-10, KCNJ2, DENND5A, NUDT16, CLU, S100A9, MSH3, ANKRD46, KIR2DL4, APOBEC3A, YBX1, RBBP4, VCPIP1, ANXA3, GSTM3, FAM219B, MCM5, ZNF605, GPR146, NCR3LG1, LIMK2, TRO, PIK3R1, SLC7A5, OCIAD2, TNFAIP6, SELENOH, ATIC, SERPINB1, MME, RUVBL1, VN1R1, MYO1G, PEAR1, BLVRB, TNIK, POLRMT, WDR18, CEACAM8, DIPK2B, BTNL3, CPSF6, MFAP3L, SH3BP5, OXCT1, VPS72, CHRNB2, PTCD3, TSGA10, SLC23A2, CNPY4, KIAA1671, OR1J4, LPAR5, SPAG11B, YIF1A, LY9, VTI1B, POU2AF1, YIPF2, ARG2, DIMT1, FTO, GPAM, LRRC75A, GRB7, HBQ1, TBCD, GPX4, TSPAN13, STMN1, RRP12, TRAPPC2L, ZNF507, TMEM134, DHX36, VAT1L, SPIN3, HCK, MRPL42, SPTB, GEMIN5, NDFIP1, WNT6, FYN, CD46, FBXO7, GP1BA, CNN3, LTBP1, STRADB, ICOS, POLR1F, SNAI3, NFIA, SLC25A36, LPXN, PRKACB, FMO5, RORC, TBC1D25, WDR12, MAP2K7, CXCL10, ADAMTSL4, CACNG6
Column: pone.0026905.s004.xls-WBC_Associated_Genes-Unnamed_1

Genes (23): IFI44L, IFIT5, IFIT1, OAS3, CDH2, TREML1, NUAK1, HERC5, CMPK2, OAS1, IFI44, IFI6, PLAAT1, DRAM1, DDX6, IFIT3, TMEM204, RSAD2, BTN3A2, CDK5RAP2, RNF213, MYL9, RIGI
Column: pone.0026905.s004.xls-Platelet_Associated_Genes-Symbol

Genes (26): PTBP2, CNPY3, CTSZ, CNIH4, SCAF11, EPC1, ATF6B, AAK1, HUWE1, PPP3R1, RNF130, PGGT1B, PBX2, ERGIC1, SLMAP, ZFP36L2, MACO1, MPHOSPH8, HNRNPC, CDC42, ARHGDIA, TTLL3, KMT2C, RBM25, SAMD3, PTPN11
Column: pone.0026905.s004.xls-RIN_Associated_Genes-Symbol

Paper: PMC3203156
